Paper: PMC4167795
Source: Rummagene, which extracts columns of genes from supplementary tables. Genes are given as human symbols even where the study used another organism, and not in the table's order.

Column: v1.xml-Table_2-Gene_symbol
Genes (8): ACAA2, ACADL, ACADS, ALDH2, CPT2, EPHX1, GLUD1, PC
